Paper: PMC8863347
Source: Rummagene, which extracts columns of genes from supplementary tables. Genes are given as human symbols even where the study used another organism, and not in the table's order.

Column: ijgm-15-1715.nxml--Name
Caption: as inflammation/oxidative stress-related mRNAs of AQP9, TLR2, TLR4, CXCL1, C5AR1, PLAUR, NFKBIA and ADM (**Table 3**)  Forty mRNAs Associated with Prognosis of AMIADMAQP9BST1C5AR1CDACEBPDCSF3RCSTAETS2ACSL1FOLR3FPR1CXCL1HCKIL1RNNCF4NFIL3NFKBIACFPSERPINA1PLAURPTAFRS100A9SPI1THBDTLR2TLR4DYSFLIN7ACD163PPP1R15AQPCTTREM1ARHGEF40MBOAT7DGAT2NLRP12LRG1MCEMP1LILRA5
Genes (40): ACSL1 ADM AQP9 ARHGEF40 BST1 C5AR1 CD163 CDA CEBPD CFP CSF3R CSTA CXCL1 DGAT2 DYSF ETS2 FOLR3 FPR1 HCK IL1RN LILRA5 LIN7A LRG1 MBOAT7 MCEMP1 NCF4 NFIL3 NFKBIA NLRP12 PLAUR PPP1R15A PTAFR QPCT S100A9 SERPINA1 SPI1 THBD TLR2 TLR4 TREM1
